Paper: PMC10277617
Gene lists read by software from the paper's tables and supplementary files (Rummagene). Names were converted to human gene symbols, whatever the organism studied; row order is not kept.

Column: fmicb-14-1193320.pdf-11-Gene_symbol
Genes (10): EP300, MYCN, AR, CTNNB1, STAT3, CUL3, TP53, FASN, HDAC1, AKT1
